Paper: PMC12702033
Source: Rummagene, which extracts columns of genes from supplementary tables. Genes are given as human symbols even where the study used another organism, and not in the table's order.

Column: main.nxml-Table_2-Gene
Genes (11): ACTB B2M CAT CS GAPDH GPX1 PPARA PPARGC1A PPARGC1B SOD1 TFAM
